Paper: PMC12459095
Gene lists read by software from the paper's tables and supplementary files (Rummagene). Names were converted to human gene symbols, whatever the organism studied; row order is not kept.

Column: pkaf082.nxml-Table_2-Mutated_gene; pkaf082.nxml-Table_3-Mutated_gene
Genes (6): ARID1A, CDKN2A, KRAS, PIK3CA, STK11, TP53
